Paper: PMC7433819
Source: Rummagene, which extracts columns of genes from supplementary tables. Genes are given as human symbols even where the study used another organism, and not in the table's order.

Column: CAM4-9-5922-s002.csv--AKT1
Caption: No. G9961C, Agilent Technologies with custom amplicons targeting 25 BC associated consensus genes (File **S2**)  File S2  Click here for additional data file
Genes (24): PTEN, BRCA1, CBFB, BRAF, MYC, PIK3CA, RB1, TP53, RUNX1, CCND1, NCOR1, KEAP1, PALB2, BRCA2, ERBB2, MAP3K1, GATA3, NFE2L2, CDKN2A, ARID1A, MAP2K4, FGFR1, ZNF217, CDH1

Column: CAM4-9-5922-s001.csv--AGR2
Caption: baits (Cat No. 5190‐4807, Agilent Technologies) targeting 106 genes associated with metastatic BC (File **S1**)  File S1  Click here for additional data file
Genes (101): MLH1, MDM2, CDKN1B, BLM, CRIP1, RAD51C, SF3B1, BARD1, BRMS1, MSH6, TFCP2L1, MAP3K13, PTEN, CDH1, ITGB8, ARID1A, SMAD4, MCPH1, NBN, BRCA2, RB1, SMARCD1, CXCR4, MAP3K1, AKT1, BAP1, ANP32E, ARID2, CHEK2, ATR, SETD2, CXCL1, APC, NF1, BRAF, PTGS2, STK11, MSH2, MAPK1, MRE11, NFE2L2, NOTCH1, UGT8, KDM6A, RAD50, RECQL, MYC, TFF1, SPEN, CTCF, KRAS, DSC2, TP53, IL11, PPM1D, FOXO3, XRCC2, MAF, ERBB2, ATM, TGFB1, MMP1, EGFR, PMS2, RUNX1, CCND1, ASXL1, BRIP1, AKT2, NAT1, ZNF217, RAD51B, TFF3, NCOR1, KISS1, KEAP1, CDKN2A, FERMT1, CTNNB1, RAD51D, FANCM, ARID1B, GATA3, HORMAD1, PIK3R1, BRCA1, FOXA1, NRAS, CASP8, TBX3, ALK, ESR1, PIK3CA, DICER1, RAD51, KMT2C, CBFB, MAP2K4, FGFR1, PALB2, CCN2
